Gene lists read by software from the paper's tables and supplementary files (Rummagene). Names were converted to human gene symbols, whatever the organism studied; row order is not kept.

Genes (6): TLR2 TLR3 TLR4 TLR5 TLR7 TLR9
Column: v1.xml-Table_1-Receptor

Paper: PMC2821659
